Paper: PMC13613753 (part 1 of 2)
Gene lists read by software from the paper's tables and supplementary files (Rummagene). Names were converted to human gene symbols, whatever the organism studied; row order is not kept.

Column: 10020_2026_1554_MOESM1_ESM.xlsx-Table_S5-Table_S5_The_results_of_TWAS_analyses_in_cross-tissue_for_ASCVD_p_value_0_05; 10020_2026_1554_MOESM1_ESM.xlsx-Table_S5-Unnamed_3
Genes (498): COX7B2, CCDC93, ARHGEF38, ZC3H8, RHBDD3, IWS1, TXNRD2, UBA6, CHRNA9, SEPTIN11, ZCCHC4, ADH1C, ATF2, SPDYA, SEC24B, SUN2, LRP1B, ASIC4, QTMAN, RPL17, BMPR2, BAZ2B, GUCD1, MTX2, SCN3A, SLC19A3, GYPA, ANKRD17, APCDD1, CEP76, SUSD2, PLEKHH2, TTC28, RBM43, SF3B6, TCF7L1, POLR2B, KHK, GSTT2, GSX2, FTCDNL1, PRSS12, CCDC134, EML6, NIF3L1, HNRNPDL, UGDH, CDS1, CENPO, B3GALT1, FAM47E, PRDM5, PIGG, COBLL1, LZTR1, PFN4, HTRA2, THOC5, ARLN, NPY1R, SIX2, ANKRD44, IL1A, CKAP2L, ALPG, NUP54, SNRPD3, SUPT7L, RFTN2, TMEM184C, SLAIN2, CSDC2, ZNRF3, MAP3K2, FNIP2, TRABD2A, FAM117B, NAP1L5, SLC25A12, GRAP2, OTOF, NF2, TMEM191C, PDE1A, MGAT4D, USP40, UNC5C, MAD2L1, SNAP29, ATAD2B, PHLPP1, HNRNPLL, POLDIP3, LAPTM4A, PASK, STAM2, PIGF, SLC16A14, SCFD2, RAB28, ACAA2, ESS2, NAF1, METTL14, GAREM2, XRCC5, JADE1, GGT5, CXCL11, KCNIP3, MIEF1, ENOPH1, C22orf31, DYNC2LI1, MGST2, POLR2D, PRADC1, MFF, PTGR3, PLCD4, PPAT, SLC5A6, ZCCHC2, CYP20A1, RAB10, BZW1, PI4K2B, ZDHHC8, THSD7B, SLBP, STBD1, HAUS3, ICA1L, STARD6, SLC35F5, MSANTD1, TTLL12, IFIH1, PRKCE, RGPD8, SOCS5, PPP1CB, SPATA31H1, IL36R, FIGN, SLC20A1, FBLN7, NOA1, SLC7A4, WDR54, RIF1, KCNK3, CALCRL, HTT, RBX1, NFXL1, FRYL, MAP4K4, PCDH7, RNASEH1, CSN3, MXD1, AIFM3, CWH43, TPRKB, IL1B, IL33R, RAB11FIP5, TCF4, ARVCF, CACNA1I, ATG16L1, ZNF70, MMAA, RAPGEF2, TDO2, CDK5R2, EIF5B, AFAP1, LANCL1, TYW5, ZNG1B, CCNG2, DHX57, DNAJC27, CCT4, NIPSNAP1, BBS5, EWSR1, RBFOX2, PAPOLG, RHOB, FBXO7, TOGARAM2, CARF, DLGAP1, NICOL1, DERL3, RPL31, TANK, ERLEC1, SGSM3, MTLN, UPB1, TXN2, TLR10, SNU13, CBR4, DPP4, USP39, LONRF2, AOX1, WNT10A, OTX1, FAM228B, TRMT61B, SOWAHB, REL, KCNJ13, GREB1L, CHCHD5, FBXO41, CREG2, C4orf50, BIN1, HELT, RASGEF1B, OTOP1, WDR12, GAS2L1, GFPT1, IGFBP7, MSTN, HNRNPD, LYG1, SLC1A4, LMF2, EDAR, CRIPT, CNOT9, OSM, PARD6G, PTPRN, ENPEP, CYP27A1, MC4R, UCN, SNORC, SERPINB4, CNOT11, SERPIND1, NOTO, TMEM127, DPYSL5, REST, PDIA6, SHROOM3, CACNB4, TTC21B, CGREF1, TMEM129, WDR43, DUSP11, WDR19, ITPRID2, IFT172, TBC1D14, TNRC6B, IRS1, LMAN1, SLC10A4, ZNF74, ARHGAP15, SLC4A1AP, SCN2A, SMYD5, PCDH18, ZNF407, ZNF513, PAX8, SRD5A3, NCKAP1, SPON2, LIMS2, ZC3H15, USP38, HIC2, NBEAL1, PRKAG3, MBD5, METTL4, TMEM144, MARCHF4, CYBRD1, POLR2F, EP300, ITSN2, SEC24D, ZEB2, OCIAD2, ADGRF3, DNAJC5G, LRRTM4, SMARCAL1, GCA, IL2RB, GIGYF2, ME2, STAMBP, RETREG2, SPP2, ELMOD3, GUCY1B1, NPAS2, TCF23, DPP10, SPHKAP, FEV, NFU1, MEX3C, CRYBA2, HS1BP3, IL1RN, HADHA, DOK1, GNLY, KCNH7, GGCX, MSH2, COL6A3, ITGA4, ZNF516, RAD51AP2, NAT8, TM4SF20, TRAK2, RNF4, MAPRE3, SPRED2, WNT6, GMCL1, ALPK2, SNED1, EHBP1, GUCY1A1, TMEM165, SFXN5, XIRP2, CXCR1, STK11IP, RGL4, VIL1, EPC2, SPATS2L, UBR3, USP46, GLRB, CAPN13, CERKL, DRC1, NTSR2, WDFY1, TNIP2, SCARB2, FMNL2, ITGB6, FAM228A, TRAPPC12, LRRC74B, MAPK4, SNRNP27, RESP18, CATSPERT, SEC14L2, SLC25A17, EFHD1, AFF3, MRTFA, AP1B1, ODC1, MSX1, SPECC1L, FKBP1B, MFSD2B, LPIN1, MAEA, ABCG8, FSHR, GPN1, NDUFB3, FASTKD1, CXCR2, SNRPD1, CEP192, NDUFC1, TGOLN2, NEFH, GCKR, BMP3, TP53I3, TNS1, TSPO, RAB27B, INTS12, MED15, ZNF142, CSNK1E, SLC8A1, COL4A4, XPO1, PHOSPHO2, EDNRA, TTLL4, CCT7, DNAJC10, SMIM45, EXOSC9, PEX26, TUBA3D, MAIP1, INHA, SAG, ARL6IP6, CDH2, ACVR2A, FOSL2, SEPTIN3, PITPNB, PRODH, SLC7A11, TRIML2, KLHL5, PDE5A, ORC4, CLTCL1, L3MBTL2, CHPF, CXXC1, ZNF638, CAD, EFCAB6, NDNF, DNAJB7, GATA6, ABCG5, SLC10A7, SERPINB11, TMEM214, GASK1B, ST8SIA5, EHD3, ALB, SMDT1, GNB1L, FAP, CRELD2, DGCR6, C2orf78, ST3GAL5, SCRN3, KLF11, GRB14, EXOC6B, USP53, ABI2, CSRNP3, ELAC1, STK16, PNPLA5, CCDC158, SLC26A1, FAM193A, SLC35F6, TLR2, POLR1A, CENPA, PDGFC, XBP1, ASXL2, BOD1L1, TBC1D8, CHST10, TEC, MC2R, CAPG, SH2D6, SEC14L3, DYM, APBB2, B3GNT7, ASB1, AGBL5, UGT2B4, USP37, PRR27, RNF25, HOPX, CLNK

Column: 10020_2026_1554_MOESM1_ESM.xlsx-Table_S6-Table_S6_FUSION_identified_2637_significant_genes_associated_with_ASCVD_FDR_0_05
Genes (2189): MAMSTR, INAVA, CCDC188, ISL2, PIK3C2B, RYK, CHTOP, ENPEP, SOX6, RIGI, NIPSNAP1, CPT1C, RASGRF1, LLGL2, LRRC10B, PRR14, PRR22, PITX3, DLX5, TBC1D13, FBRSL1, CARD9, WNK1, VPS18, LAMC1, ISG15, NIPAL4, ACVRL1, RAB23, GUCY1A2, NAXD, ATP6V0A1, HAUS8, CCL22, OTOF, KDM2B, ZMIZ2, SYCE1, WARS1, MYO7B, TOLLIP, OPRD1, F7, ADGRF3, BEND6, PAN2, DLL3, PLG, P2RY13, ZW10, USP4, IL36RN, NUFIP2, SPNS3, ZNF121, H2AX, TPRG1L, PROM2, USP10, SETDB1, SPPL2C, NTN5, RHOD, SPDYA, ATP1B1, RRP36, RNF8, RASA3, ADCY2, TRIM47, ARPC1B, MRPL18, CWF19L2, S100A16, DHX38, RANBP17, UBE2R2, GPN1, LCA5L, FKBP2, CTSK, C15orf40, TIMELESS, SLC25A25, TUFT1, SAE1, PHACTR3, SKAP1, ZNF689, SLC25A15, ERI1, NTNG2, LRRC37A, WDR25, GRK1, SEC11A, HSP90AA1, GPX1, NOS3, CCDC92, GALNT16, ADAM19, TRABD, DDC, VAMP5, IL13, MRPS14, PTPN11, GTSE1, FBXO28, RTCA, PKP3, ALPK3, RAPSN, RPL23A, ZNF607, CARS2, AMN, CENPW, HP, SPARCL1, NMRAL1, MYO1D, EXOC6, DYNLL2, FOXD4L1, THG1L, CAMK2A, BPIFB2, MYO1F, SPCS2, EMILIN3, OAZ3, IL23A, ARMS2, SAAL1, MIEF2, GALK1, ADH1C, CIB1, PRR13, PTPA, SERPINE2, SLC66A1, CDPF1, ZFPM1, MAK, MARCKS, MARCHF2, NUMB, GATD1, SMTN, PLAC9, GET1, KLC1, CEP76, ZKSCAN1, CCIN, PCSK9, DDX59, DRC12, CIB4, ZNF592, ARPC5, NABP2, NACAD, SNRK, VMO1, ARHGAP22, IL36B, MAP1S, ACAA2, TM6SF1, RFC5, PAQR8, SLC22A2, THRA, MST1R, FURIN, MAT1A, LRRC37A2, CABP1, PHGR1, FOXO6, OSER1, PRMT1, GTPBP2, CLCNKA, PANK4, GPR25, SFTPD, TBC1D10A, UBE2Q2, LRPAP1, UBXN10, DNTTIP1, WNT9A, SCARB1, CXCR2, GAK, NEFL, ZNF502, COL4A2, VEGFB, KCNA7, ZNF668, PPTC7, RPS28, CPT1A, CBX3, GFPT2, ATG7, SH3GLB2, ATP13A1, DNAAF5, SNX11, ZNF345, S100A14, ZNF414, DRG2, EVI2A, UNC119B, KDM4A, VDAC2, ARHGAP9, RGR, TRMT61A, NDRG1, SLC2A12, SLX4, MYOF, TAF6, SLC44A2, MPDZ, AVL9, TUBGCP6, CCNC, PYGB, IGFBP3, ZNF540, SCAP, TRMT13, C10orf95, KCNIP3, PHF19, DMAP1, SH3PXD2A, ASPRV1, HELLS, GOLGA5, ZNF529, SYNDIG1L, CASP8AP2, FOXP2, LCP2, TRA2B, KCNJ13, LRP3, DALRD3, SLC29A1, PRADC1, XRCC3, TECPR2, LSM5, TESMIN, SLC22A3, PDHB, TRAF3, NAA30, ZFP91, OR13J1, ZFP41, SPP1, TSPAN14, RETSAT, GBF1, ANKRD9, ZNF493, CTBP1, PNPLA2, IREB2, KLF14, MTMR12, DDX56, DPYSL5, KIF16B, PROB1, OAF, LIPG, C16orf96, JAGN1, CDHR4, CLMP, ITGA1, EEFSEC, CUEDC1, AKNA, DLAT, NSF, CYP4F2, DTD1, CCDC24, TUBB8, CKAP5, CDKN2B, MFHAS1, CLIP2, OPRL1, HARBI1, RPS6KL1, PAK1, COQ10A, PNLIPRP2, TIMP2, UMPS, VDR, OTUD7A, POLL, TNS1, SIDT2, MAP3K11, LRIT2, VMAC, DKK1, LLGL1, TRUB2, FTO, NAV1, ZNF26, SCPPPQ1, CPA5, BRMS1, CSPG5, SELENBP1, FGGY, ERCC8, SMCR8, PALLD, GAS7, ZNF383, CDKN2A, SLC4A2, MDK, PKDREJ, HOXB9, ELOVL3, ASPG, STN1, CHST10, UPF3A, BCKDK, MDN1, SLC39A13, ARL14EP, RGP1, KCNJ11, ARTN, KIF1A, NEURL1, ALDH4A1, CUX2, MEA1, SH3BP4, EIF4E2, CNPY4, DGLUCY, SLK, KCNRG, HBEGF, PRSS53, ABCA1, DCAF4, CORO7, PROC, GDPD5, PAIP2B, CAMKK2, PINLYP, TMX2, HINT2, CYB561D1, GIPC2, DMWD, ALG9, LRRC56, MACROD1, NPC1, ANKRD6, ZNF892, PLCXD2, ZNF420, LZTR1, RTKN2, CPSF7, TIPIN, CRYAB, LEPR, LMO7, USP17L2, DDB2, KCNH4, C1orf122, MFGE8, WNT9B, CHRM4, RIN3, CMTM8, PHRF1, PNPLA7, CUX1, RAB5C, PSAP, MRPL40, CARM1, CDC42BPA, GRIP2, SHB, CEP41, SLC20A1, INTS15, NPR3, CAVIN1, URGCP, CTSH, SPRYD4, WNT8A, MAU2, PPFIA1, DNAJA3, PRMT6, BDNF, CTXND1, TRIM61, TUBE1, P2RY12, AP1M2, BRINP3, PBX3, RAB34, SLC39A5, ZFAND1, HEATR1, ZNF664, UBR7, ALKBH5, GDE1, FER, RIPK1, TCF21, ANK3, C12orf43, TESK1, TRAF4, CBR4, CIPC, KCNK3, DEFB134, POLR3F, ANGPTL4, PFN2, NPPB, ENO3, COL20A1, ZNF573, ABHD17C, HOXC10, HMGN2, C2orf68, ZMYND11, FLOT2, FAM216A, CRHR1, P4HA2, PTOV1, RORC, ZNF875, BSN, GPR137C, TBC1D9B, SLC68A1, SELENOF, VTN, CLDN23, CYFIP2, ZNF576, KIF3B, POP5, PSMD4, B4GALNT3, GNMT, GHRL, RNF34, DNALI1, C1orf21, UBE2Z, ALS2CL, CENPA, CELSR1, RIOK1, SKIC8, RABEP1, STRBP, DPF3, USE1, TGOLN2, GNG2, MED8, SLC25A51, ZNF429, DPCD, CIDEC, UBL7, RELCH, GINS1, TSLIG3C, MAPK12, OLFML3, PLCE1, ZNF140, RNH1, ANKRD13A, NR3C1, SENP8, ZNF268, AKR7A2, PROCA1, CDIP1, ZFAND6, ETS2, CD72, GRK2, MIX23, ANHX, PFKM, VPS9D1, PPIB, ABCC8, CNPY3, COG3, PDGFC, SCYL1, RNF13, NR2E3, CMKLR1, FAHD2A, ZSCAN2, NPC1L1, DYNLT2B, APOL5, APEH, NEXN, CEP164, PELI2, DEGS2, CETP, SENP6, BET1L, NOC3L, MYL5, MARK3, FGD5, TIMM29, STAMBP, GGA1, SLC29A3, NDUFAF3, FAM220A, LPL, ARVCF, SEC16A, AEBP1, ASCC1, ABCB8, TRIO, WDR43, ARRDC4, POLR1E, LRRK2, TNN, SOWAHB, ATXN1L, TMEM94, TNFAIP8, HYKK, ZNF585B, RMDN2, EFCAB8, NDUFA11, AGAP6, NICN1, CRLF1, ZFP36L2, PEAR1, IBTK, MT1H, PTGR3, HHEX, MRTFA, HERPUD1, ADAMTS10, TRIM32, NOB1, TRIM58, POLR2B, CEMIP, TSG101, TMEM258, FEN1, DAP, ZBTB42, USP35, ENTR1, SYNGR4, POLR2C, PLXNB2, FNDC9, INPPL1, MUC5B, THEM5, POMT2, EGFL7, TMED1, SIPA1L1, CAPS, KDM5A, PHLDB2, FAXC, ZSWIM1, STAC3, DPH7, TRMO, CSTPP1, EDNRB, MLEC, TENT4A, UFL1, SYPL2, CDHR3, CLCNKB, TOM1L2, EXD2, SSC5D, PDPR, KCNJ2, CST7, MAS1, ITGAD, MAPK14, TUBGCP3, NCF2, BRK1, PPARGC1B, EXOC3L4, RBM43, NOA1, ABCC11, GLYR1, KLHL41, RFX5, ITGB3, KCTD9, SGK1, SLC25A47, PRDX5, HORMAD2, GATC, DIXDC1, CCNL1, MPV17L2, CYP2W1, INPP5E, COL4A4, NDUFS4, KY, SLC52A1, ABLIM2, P4HTM, MANBA, FUT5, RNF26, UBE2D4, DCAF10, GNB1L, MAD2L2, SNX22, IPO9, ERAL1, DNAJC5, RELA, FBXL15, PARP14, GABRR2, PRLR, ANGEL1, RASSF7, CDKN1A, PTPRF, ATF5, PTPN2, CRTC1, DUSP11, POLR2L, FADS3, CYP7B1, RAP1GAP, USP36, HNRNPA1, CEP89, GLI1, GSTZ1, HMGCL, DGKQ, DNASE1, PTPRS, MCF2L, RADIL, PARP6, RMC1, CRIP3, IL36A, CKB, GID8, EPHA10, LPAR2, MAD1L1, UBE3C, TOR1B, APOL6, FMO1, NRP1, PREX1, KAT5, DUSP29, RPRML, CSNK1G3, CAMK1D, OSBPL7, CYP4V2, USP20, MARVELD3, RTL10, KLHL3, SHMT1, MFNG, CHRNA5, WDR33, SLC10A5, ARNT2, ACP2, DSTYK, SPC24, OGDH, PSMB4, ADNP2, CTTNBP2, MAP3K2, KLHL29, FBF1, RAB38, OAS3, PPP2R5D, AOAH, S100A1, IL4I1, ARPC3, NLRX1, SUN1, CCZ1B, PRAG1, DISP2, WDR73, RIC8A, FAM131C, CDCA8, RNF19B, PTPN22, TXNRD2, NINL, ZNF470-DT, SNF8, HPSE2, SPTY2D1, DDX54, UNC79, PTX3, IL33R, RSPRY1, YIPF2, ST8SIA4, ARL17A, BTBD7, CCDC157, CCL17, CTRC, PRDM5, PHLPP2, CLDN4, DGCR8, RGS12, SP1, TLK1, SRD5A1, IGSF9B, ZNF571, STK36, NDUFA7, R3HDM2, GATAD2A, B4GALNT1, TNFRSF14, DAAM1, NME5, MAP2K4, TCTA, GPR84, QTRT1, SLC4A8, TENT5A, STOML3, DUSP18, IER5L, TMED9, PRKD2, RNF144B, DUSP13B, F10, RNF169, SPATA13, PI15, TCP1, BCL7C, NSG2, GXYLT2, UBASH3B, TCHP, AP1G1, WIPF1, TNNI1, BORCS8, CCDC187, RGL1, KLHL22, TALDO1, RAB30, TAB2, SIRAL1, AIPL1, IST1, CC2D2A, MAP3K12, NLRP3, PIP5KL1, AMHR2, HCRTR1, IBA57, GMFB, FNDC5, WIPF2, ZNF687, EXOC6B, SMLR1, NEGR1, GIGYF2, SIVA1, NQO1, RNF112, HECTD4, PAQR5, MRPL4, SNAP47, CAPG, PPP2R1B, NPFF, CCN6, PKD1L3, PPM1E, SLC46A1, CCDC183, PINX1, AKAP7, CBX5, STOML1, DNAAF9, PSME3IP1, FOXO3B, TTBK1, ACR, ABCC10, LAMA4, ORAI1, COPG2, LPA, SAA1, DYM, IFITM10, FUCA1, NPEPPS, CDCA2, DOK4, PARP1, VPS41, DDOST, EXTL1, NUP62, JAM3, EMC2, SNAPC3, SNX27, TMEM254, HPCA, DHX58, PLEKHA6, ATP5F1C, TATDN2, ANKK1, CUL7, VKORC1, L3MBTL3, FBXL18, TAGLN, ST6GAL2, SAXO1, BMPR2, PGGHG, ZNF569, PRDM16, DOK7, PEX6, NRBP1, MTHFR, MBD6, PPP6R3, CCDC107, SPAG7, IGF2BP2, DENND6A, SDS, ROPN1B, DFFB, SUPT4H1, STAT3, ARRB2, S1PR5, CNNM1, CLIC5, NKX3-1, RNF4, ITGB1, NLRC3, ARMH3, NR2C2, RAD9B, CA9, NDNF, PDGFRB, KLHDC10, CFAP210, EIF2B2, S100A13, DRD4, PRMT2, FRS2, TLCD5, PDLIM5, CSF1R, ELMOD3, RFT1, C17orf113, VIL1, KANSL1, ERBB3, PHTF1, CASKIN2, KAT2A, PXK, UNC13D, SLC22A4, INSYN1, ACADS, MXRA7, PAWR, ALOX15, CNPPD1, IHO1, FDX1, SHISA4, ZNF84, GNAQ, MIXL1, ATP5MK, KLHL23, TIMD4, SLC26A11, EEPD1, COL9A3, BAG2, LMAN1, CSF3, TMEM61, TGFA, MGST1, SKA2, LRRC1, ERC1, XPO6, COA8, ARHGAP27, EXOSC3, RUNX2, CFD, DPYD, ARPC2, CD47, ST6GALNAC1, ST3GAL3, PNLDC1, ZNF839, SLC22A23, LDB2, ATP2A2, CPAMD8, RBBP5, PRR11, HHLA1, SNX21, PRICKLE4, MYBPHL, LGR6, GPR87, SLC15A2, DHODH, FBXO22, TTC12, TCIRG1, PSMD13, MYO9A, SKOR1, WWP2, ITGA3, HOXB7, GAL, SDC1, GLT8D2, TSPAN2, ZNF738, S100A3, FAM193B, GOLGA8B, PIMREG, MORF4L1, PTPRE, BHLHE22, COA1, CAMSAP2, FMO4, FGFRL1, UNC93A, ZNF10, GHITM, FAR1, RPL18, TMT1A, TNRC6C, ANKRD53, PNPLA3, ANXA11, ATG13, WDR37, DPH3, ARHGEF12, NBPF1, FHL5, BRWD1, INAFM2, CEP120, COMT, QRICH1, MRPS25, ACAD10, ZNF527, LTBP2, SMIM26, NPM1, MERTK, CFTR, PRSS8, RASIP1, KYAT3, GRIN1, RPP14, DDIT3, PDE4C, HOXC5, NEFM, RNF41, CHD9NB, TEX14, TBC1D9, NEMP2, PCSK7, HSD17B12, ENOSF1, CCDC171, FAM229B, PDE3A, MANEAL, MTMR4, ISOC1, MAT2A, C3orf62, NEDD4, GLI4, EXOSC6, DNAH17, MCHR1, ORAI3, MST1, TIPARP, TMED4, SMIM22, FAAP20, RASAL2, CLINT1, AP5B1, SIRPB1, HDGFL3, RAI14, HAUS6, IMPA1, MRGPRX3, MRPL9, ANKRD52, CYTH1, ZNF100, STRIP1, FRMD8, LIMS2, MUS81, TCF20, CLDND1, PUS3, TCN2, NKAIN1, SPAG5, LMOD1, RUFY4, PELP1, TBC1D17, RRBP1, NDE1, CCR6, PPP1CB, ACSL6, SLC35A3, UTP6, H6PD, TIMM23B, ZDHHC18, CHD6, ZNF696, SRP72, SPATA2L, TLN1, SLMAP, CCDC71, TMEM235, ACSS1, TET3, CNIH3, CARD10, RNF213, UBA5, IFI44, SLC25A19, NANOS1, RNF10, PLCG1, TMEM106B, NGEF, RPL13, DNAJA4, PACSIN3, MSANTD1, GPC1, PLEKHA7, FBXL7, PRAC2, GRIA4, RAI1, INA, SNAPIN, CXCL12, HSPB9, ARHGAP25, MAPT, ZNF451, CELSR2, PRIM2, PDE8A, SREBF1, PSRC1, RNF214, PPP1R14D, RERE, SEC23B, CYP1A1, TNNT3, MAFB, HAPLN3, PHF11, CAB39L, NHLRC3, KANSL2, AS3MT, RABL2A, TANGO2, TTLL13, C1orf226, EXOSC9, ANKFY1, HSD17B14, DUSP16, NANP, CLEC18A, CTNNA1, CHST3, NLRC5, ELAC1, MTPAP, CFAP74, SRSF5, PRAM1, TFAP2B, STYX, SPTLC3, SLC22A1, HDHD3, PLEKHM1, SRMS, USP49, FGF17, FMC1, TMED10, PRRC2C, RETREG1, PSD4, RBFA, ZNF843, WNT2B, MBTPS1, ANKRD44, BBS2, SSNA1, RPS6KA4, DNM2, FAM110D, ITGA2, NFIC, RSPH9, SLC75A1, PTPMT1, EHBP1L1, LARGE2, CCDC25, LTBP3, WHRN, SNX10, ZFP28, ZZEF1, ASXL2, USP39, RAB11B, WDFY4, SP6, BBS7, MSL1, ST3GAL4, PCYT1A, NUP160, ZNF768, SIRPA, IFITM3, CCDC174, HOXB4, BCL2L15, KLHL25, PCMTD1, ZNF471, DAB2IP, KCTD2, RGS19, BMPR1B, TRAPPC1, PDZK1IP1, DENND10, MAP2K5, CHN1, SLC15A5, SEC14L2, STING1, PHOSPHO2, IDUA, EEIG1, TRAF3IP2, GPR161, LRP4, WDR35, TNNC2, AFAP1, RNF123, MTCH2, F2RL2, HSPB2, IGSF5, C11orf58, PRKAR1A, BICC1, ENDOU, DBT, HOXB2, MBP, ZFP30, RNF224, MMP24, CUEDC2, ECEL1, SEMA4B, PODXL2, FBXL4, NFE2L3, IP6K1, ZC3HAV1, CST6, SERPIND1, MORN4, TMEM200A, MVB12B, CHRNA4, DRC3, TBKBP1, ILF3, HMBS, CBLN1, ZNF500, RHOA, COPZ1, YPEL4, MTF1, LRRC46, ARNT, KANK3, TMEM269, CNPY2, ZNF578, RAD50, PELI1, MTAP, DPY19L1, LY6H, TMEM97, DAGLA, TRAPPC12, POLDIP2, GOSR2, GALNT10, VIPAS39, TXNDC16, MMP24OS, SEC14L6, C5orf47, CTTN, GOLGA6L9, HELZ, CYB5D2, SLC35D4, TRPM4, ATP6V0B, RGMB, HSPB7, ASB8, MRPL41, CCDC184, TTC34, DNAJC18, CRACR2B, RNF181, TOR1A, FIBP, SMARCC2, MYOT, CHD3, PACS1, CDC23, RBBP9, PIP5K1A, LUC7L2, HHIPL1, SIGIRR, DNAJC16, CHMP2B, TRIM35, KCNIP2, CREBRF, RTP4, TIGD6, NEK4, TSPAN9, A4GALT, CEP68, BAHD1, ZNF774, TRAM2, P2RX4, RNASEH2C, FAM89B, UNK, CGREF1, MARK2, INKA1, ZNF850, ZNF891, TRMT61B, SEPTIN8, TSEN15, CYP4F11, DAG1, KLC4, CCDC167, CXXC5, SIRT3, STMN2, PRPSAP2, LRRC39, TMSB10, STAT5A, SIPA1, ACOT8, PRKAR2A, PSMC6, BEND5, CYP27C1, KCNH2, FAM222B, DNMT3B, LONP1, HNRNPA0, IRF2, THOC5, TMEM98, C14orf180, CD320, CFAP68, SMAD4, BRD3, ZNF236, TFDP1, NCAPD3, ZNF385C, TOP3A, THBS3, DTX3, MED24, RMDN3, BNC1, ANAPC2, FDXACB1, CADM4, USP24, PDE8B, AMPD3, ZNF852, AMT, PURG, CORO1C, DAGLB, ZNF142, SMAD3, USP40, HAPLN4, SLC17A9, MAP3K1, CALCOCO2, TMEM54, TSPOAP1, ADAP1, TCF7L1, KIAA1586, DENND6B, DDI2, PLEKHA1, SPINK2, WDR87, BANK1, SVBP, F11, NPR2, DBN1, MAEA, REEP2, PSMC3, N4BP1, PPP1R13B, NEURL2, ROGDI, EMB, PENK, ZRANB3, PKM, INTS3, KIAA1549, GRAMD2A, ESD, FYN, TST, NPM2, DENND2C, TRPT1, GCKR, CBX8, BBOF1, IL38, CYP27A1, ZNF501, LRRC25, GATA6, PISD, TMEM8B, METTL8, BSND, RFTN2, ZCCHC2, RCOR1, IMPG2, RUVBL1, TMEM200B, RBFOX2, SETDB2, B4GALNT4, MYO9B, ORMDL3, RPE65, CCBE1, LRCH1, GRK4, PLCB1, NUDT1, BTBD16, TIMP3, GRID1, AGAP3, C9orf78, PIGV, MLH3, ACYP1, ZNF16, STAT2, VEPH1, BEAN1, SPPL3, MAL, GSDMB, SLC26A8, SEC61A1, YAF2, SLCO1C1, ADAMTS7, FADS1, PLPP3, PYDC1, ADAM15, LONRF2, VMA12, LOXL4, PRR5L, DBNL, CHST15, FADS2, SF3A1, COP1, CREB3, MCPH1, SELENOI, TMPRSS5, CXXC4, KCNK7, TNIP2, PCNX3, TRIM8, ANAPC7, BBS4, SLC25A29, TMEM132E, PMFBP1, MAP2K1, HADHB, C11orf52, GPR137, GRB2, SAMM50, CNR2, YBX1, SORBS2, GMPPB, ARHGEF11, ATPAF2, CYP2C18, PCMTD2, RAPGEFL1, PTDSS2, TXNL4B, ARRDC1, POGZ, NUP93, CD151, CLVS1, NF2, FERMT3, PAQR4, RANBP3L, NLRP6, RNF43, P2RX7, MED27, MEST, GGCX, UBC, HPR, DLST, RIIAD1, SETD1A, CSF1, ACOX1, SAMD5, SEPTIN4, ZNF699, PRR23C, TIGD3, MEAF6, CDA, RAC1, PKHD1, ERG, MAN1C1, CASTOR1, CHRNA2, DSTN, SMG9, EIF4B, CDHR1, SNAPC4, SPDYE6, LATS2, DGKD, EFCAB13, CHRNB4, PIAS4, TPRKB, SLC27A4, CFL1, SLC12A7, ZDHHC12, GOLGA3, NT5C2, CTSW, CPA4, NDUFAF8, YARS1, GRIA2, ZKSCAN5, CDK18, FAM13B, KLHL35, IL18R1, RPL41, GDF7, RAB12, FAH, TEC, C13orf46, TRMU, PGF, DCLRE1B, ZNF541, NOP14, IRAK1BP1, PAFAH2, CCDC77, NFU1, NPTXR, PSMA4, DYDC2, CEP290, ZNF821, UEVLD, EEF2, SFMBT1, REST, HSPBAP1, TMEM255B, LGALS8, CNTN2, FRMPD2, IL1RN, SENP1, USP46, P2RY11, IL34, PRPF6, ATXN7L2, TK1, ATF7IP2, MROH6, PRPH2, EMC3, BAMBI, MIP, RASL10A, TMEM106C, WAPL, PDLIM7, MYL7, SLC48A1, CPSF4, CTRB2, LAYN, ASIC3, HES7, TSHB, PPARA, FNDC1, TRUB1, ELF2, CLDN9, ARHGAP19, PIP4K2C, FLCN, NEU3, LCOR, ANO9, GDPGP1, BRAP, NPR1, NAT8, DRD2, YEATS4, PMVK, PRDM6, PIK3AP1, MYLK2, LYLDT1, SKI, SPACA4, VPS11, COQ9, PNRC2, C12orf76, PSIP1, ZFYVE21, CCDC88B, SF3B1, ADAMTS14, GSG1L, OS9, GBA2, NUDCD3, MAPRE3, CCDC30, SH2D6, OSBP2, CRTAC1, ZC2HC1C, COMMD7, PAPPA2, ARHGEF39, YY1, PGPEP1, ZBTB46, SNX16, SLC49A3, ANKRD27, RAB14, IMPG1, COL2A1, F2RL1, PSMG2, HTRA1, RIN1, OXER1, MXD3, LIF, EPB41L2, IVD, CHRNA7, DNAL4, SLC49A4, ENTPD4, EPHA5, UBN1, ZNF318, CLEC10A, PTPRJ, ADSS1, MED7, FAM43B, SLC22A5, TTLL12, MOBP, AKT1, FBN2, ACOX2, PPP1R3B, HMGXB3, PRXL2A, LAMA3, GPN3, GSDMA, SESN3, TDRKH, TMEM132B, BFSP1, FES, RRAGD, GNL3, CNTROB, SRRM5, ZNF793, DHDDS, CALHM2, PNKD, RPS6KA1, F2R, NFKB1, IL1A, ST3GAL6, PDCD11, RSPO1, HERPUD2, TIRAP, GNLY, MYRF, SELPLG, OVOL1, FAM221B, RNF40, TRIP4, DYSF, IRAK2, TM6SF2, ZNF641, ZHX3, PEF1, ANKS3, PSD, MED15, KCNK6, PLEKHM2, AKAP13, COL16A1, DNLZ, DHX30, MYO5B, MPP2, TRMT10B, BCS1L, RSBN1, CASC3, ENTPD6, RP1L1, SMG8, PCDH8, SLC44A1, GLT8D1, MTMR3, ETFA, ZNF18, CANX, SIPA1L3, CAMK2N1, C19orf38, CELF3, DOCK5, PPP1R14B, SFXN3, COMMD6, RIMKLA, PDXDC1, DRC1, BAG5, LCORL, PTK7, UBA7, SIK3, ARHGAP1, CAPN1, CYP46A1, ATP2B2, TMED3, BRD3OS, GFPT1, RALGPS2, UBR4, ACTRT3, LDAH, ATG9B, GIT2, SCRN2, HDAC7, LDLR, LINGO4, AMFR, SHANK3, NEK8, FER1L6, DOLPP1, PLAC8L1, RTN4R, BTAF1, HMOX2, SLC6A13, PAFAH1B2, SAXO4, OSBPL11, RGS14, DGAT2, ALX4, HOXB5, AVPI1, MOK, NGF, MYO15A, ADD1, ZNF74, LYZ, SH2D4B, TIGD5, MRPL38, DHRS13, BCL2L2, MPST, ZC3HC1, KIF1B, MMEL1, BTBD1, SLC41A3, AMIGO1, TRIM72, GBP6, ABHD18, HGFAC, ZNF585A, SIK2, SMARCC1, LMF2, SFR1, MED19, PML, TYK2, PMPCA, EIF6, PRSS36, MC1R, AREL1, SLC23A3, SMOC1, RPS6KA5, COX19, CALM2, TSPAN4, ENTPD1, MYCT1, R3HCC1L, SLC37A4, DDX25, ATRN, CACNA1E, ZNF516, GPSM1, MYH15, COX8C, FAM162A, IGF2R, PTK2, MAP4K4, SORCS2, TBC1D2B, RNF215, ZC3H12D, TOP1MT, WBP2, RNPEP, FUT2, OMG, ALMS1, USP45, AP4B1, NEK1, DNAJC4, MEF2D, HOXB6, NUCB2, HIPK1, ANP32B, SLIT1, UFD1, CDH7, RHBDD3, CISD1, KANK2, HOXB3, RPUSD3, RBMS2, CAMSAP1, MYH11, SPATA24, PRDM8, EPX, SLC35G1, MYL4, TCEA2, SFXN2, SFI1, C11orf21, KLHDC8B, PRSS51, SBF2, WIPI1, FASTK, CTIF, PSMD3, DCPS, COPS2, CFAP161, RPUSD4, RASGRP1, TM4SF19, AIM2, WTAP, MAGOHB, DLG5, TLCD1, PGS1, FOXL2NB, SLC23A1, SUPT6H, SNX4, DCC, PARP8, MYO6, INPP5A, ZMYND12, CSNK1G1, ILF2, WWC1, ITGB4, MORN3, PI4KB, BYSL, KPNA1, PPP4R2, PDLIM4, TEX29, HNRNPM, NOS1AP, SNX9, RFLNA, WFDC3, C15orf61, RNF38, MTFP1, GET4, WNT3, CPNE2, PIK3CB, ARL3, FBXL22, SH3BGR, EIF3B, LOXL1, HLTF, KIF13B, CTSZ, PHIP, TMEM150A, ALDH18A1, EML1, ACTR2, CHCHD5, ZNF570, HYOU1, CLEC18C, FRMPD1, GIMAP1, MICOS13, AGGF1, ANTXR1, CIB2, LAMP1, ABHD12, JCAD, SLC35F6, CHRNA3, IPMK, IGSF22, FGF5, UBE2D2, COL17A1, MARS1, CRAT, SPIRE1, SCMH1, RPL8, SEPTIN12, GXYLT1, IRF3, YIPF3, ADSL, KCNJ15, CSTA, ESS2, VAMP8, H1-7, CAPN11, MED13L, RBSN, HTT, NEK9, ZNF211, LARS1, EMILIN1, TOP1, LIN52, LPIN3, TRIM37, DIDO1, IPO13, SLC26A1, MED25, LKAAEAR1, SMARCA4, SARS1, DNAJB4, TBC1D12, CNIH1, SETBP1, USP28, TRIM65, SNX19, WRNIP1, PLLP, MBD2, HOXD8, INF2, NINJ2, CDKN2D, RBM6, SNORC, ZNF790, C19orf33, SLC29A4, UGT1A7, GYG1, LRRC71, TMEM38B, FBLIM1, FBXO41, MAPK9, CIAPIN1, CBL, EPHA3, PTPRU, EPHB1, SCARF2, TMEM179, GAS6, WASHC2A, SUZ12, FAM180B, LGALS3BP, AGL, KLC2, TBX20, SUFU, BRSK1, GFRA3, ING1, HTR2A, PRRX1, NECTIN3, GLRB
